Gene lists read by software from the paper's tables and supplementary files (Rummagene). Names were converted to human gene symbols, whatever the organism studied; row order is not kept.

Genes (9): C7 C2 C6 C9 C4A C12orf57 SUPT20H C3 C5
Column: mmc1.xlsx-tmp-Unnamed_0

Paper: PMC8144355
